Paper: PMC9991907
Source: Rummagene, which extracts columns of genes from supplementary tables. Genes are given as human symbols even where the study used another organism, and not in the table's order.

Column: 41375_2023_1816_MOESM2_ESM.xlsx-Table_S3-Unnamed_4
Caption: 250 K SNP array files were provided by St Jude Children’s Research Hospital (Table **S3**)  Large supplementary tables
Genes (21): SESN1 RARS2 GRIK2 PRKN ASCC3 USP45 FAXC PRDM13 MCHR2 FOXO3 ARMC2 POU3F2 FBXL4 CEP57L1 CCNC PNISR ORC3 PACRG SLC35A1 COQ3 AKIRIN2
